Paper: PMC12367756
Source: Rummagene, which extracts columns of genes from supplementary tables. Genes are given as human symbols even where the study used another organism, and not in the table's order.

Column: DataSheet1.docx-1-Proteins_Olink_ID
Genes (74): CD40, IL5, IL10RA, CSF1, CCL28, IL2RB, IL15RA, LIFR, HGF, CD5, CST5, CD6, LTA, LIF, FGF21, FGF5, IL10RB, OSM, IL18R1, CXCL9, CCL4, CXCL10, IL7, TNFRSF11B, CCL25, CXCL11, IL17C, CDCP1, VEGFA, IL20RA, ARTN, IL12B, NRTN, IL17A, SIRT2, AXIN1, CCL20, TNF, TNFRSF9, IL33, ADA, IL18, IL24, CCL3, IL13, TGFA, IL6, IL22RA1, TSLP, TNFSF14, CCL11, CD244, CXCL1, FGF19, STAMBP, IL20, SLAMF1, CD8A, IL10, DNER, CASP8, MMP10, IL1A, CCL23, IFNG, IL2, CXCL6, FGF23, CXCL8, CXCL5, CCL19, GDNF, IL4, CX3CL1

Column: DataSheet1.docx-2-Proteins
Genes (71): HGF, TNFSF11, ADA, CCL20, IL4, TNFRSF9, DNER, CDCP1, TNFSF14, CXCL11, CXCL10, STAMBP, CXCL9, FGF21, SIRT2, IL6, IL17C, IL20RA, KITLG, CCL11, LIFR, TNFRSF11B, IL10, CXCL8, CCL3, AXIN1, IL5, CD274, CCL28, TNFSF10, CCL8, IL2RB, IL24, GDNF, CXCL6, CXCL5, CCL23, S100A12, FGF19, IL18, IL10RA, CD5, IL17A, TNFSF12, IL7, FGF5, IL18R1, CX3CL1, IL12B, CD6, CCL25, CCL7, IL15RA, IL10RB, FGF23, CCL19, LTA, CSF1, CCL4, SULT1A1, SLAMF1, VEGFA, MMP10, CST5, CXCL1, CD8A, CCL2, ARTN, CD40, CD244, OSM

Column: DataSheet1.docx-3-Proteins
Genes (63): TNFSF14, MMP10, CCL13, STAMBP, SIRT2, HGF, FGF19, DNER, TNF, TNFSF12, CST5, CCL19, CD244, S100A12, CCL20, AXIN1, CXCL6, LIF, CCL2, CXCL10, CCL25, IL10RB, CCL23, IL18, IL7, CDCP1, CCL28, CD274, VEGFA, CCL4, NGF, CD8A, TNFRSF9, CXCL5, SULT1A1, ADA, IFNG, CD6, CXCL8, CSF1, IL17A, TNFSF10, IL10, TNFRSF11B, IL12B, CXCL9, CXCL11, CX3CL1, CCL8, CCL3, OSM, CCL11, TNFSF11, TGFA, CD40, KITLG, CD5, CCL7, LIFR, SLAMF1, LTA, IL6, CXCL1

Column: DataSheet1.docx-4-Proteins
Genes (10): IL12B, CXCL10, LIF, CXCL9, CCL7, CD8A, ADA, TNFRSF11B, IL6, IFNG

Column: DataSheet1.docx-5-DEPs
Genes (41): CCL20, TNFSF14, S100A12, AXIN1, DNER, CD8A, CD5, CDCP1, IL6, CXCL10, IL18, MMP10, CXCL6, IL10, CCL3, CXCL11, TNFRSF11B, CCL2, CD244, CCL4, CXCL1, OSM, CD274, CCL23, SIRT2, TNFRSF9, ADA, TNFSF11, CCL8, VEGFA, CD6, CXCL8, CCL13, CCL19, IL17A, IL12B, HGF, CD40, CXCL9, LTA, CCL7

Column: DataSheet1.docx-6-DEPs
Genes (44): CXCL6, TNFSF10, CXCL8, IFNG, TNF, CD6, DNER, CD5, CXCL1, IL17A, S100A12, MMP10, TNFSF14, CCL19, CCL4, LTA, CD244, CCL8, TNFSF11, TNFRSF11B, IL10, CXCL10, OSM, CCL7, VEGFA, LIF, SIRT2, CCL23, CCL3, IL18, TNFRSF9, CD40, CD274, CCL2, CXCL9, CCL20, ADA, CXCL11, CDCP1, IL6, CD8A, CCL13, HGF, IL12B

Column: DataSheet1.docx-7-Proteins
Genes (8): CXCL9, IFNG, CXCL11, CCL19, LTA, CXCL10, IL10, IL12B
